Paper: PMC7435699 (part 1 of 3)
Source: Rummagene, which extracts columns of genes from supplementary tables. Genes are given as human symbols even where the study used another organism, and not in the table's order.

Column: mmc5.xls-Gene_lists-PRL3_4SU_Paused
Caption: and this was most pronounced for long genes (>10 kb) (Figures 4B and 4C; **Table S3**)  Table S3. 4sU_4sUpaused_ChIP Data Summary, Related to Figures 4 and 5
Genes (1780): PRPF31, ATL3, HECW2, SLC25A14, DHX34, MELK, NEIL2, TMED8, EIF2AK4, LTBP4, PTGES3, SOX6, FAM120A, TMEM248, COPS2, UPF1, PRKCD, COA5, EBPL, LOXL3, UBAP1, PHAF1, CNOT3, TMEM175, HSPA9, ESPL1, SHARPIN, CIAO2A, NOP58, MTG2, SNAPC4, SLC18B1, GLYR1, TFCP2, ZDHHC4, MICALL2, PPP2R3B, CDC42, MED13, MAP3K14, NOL3, HADHA, TAF1B, DAP, GGA3, NADK, LNPEP, FOXP4, ERP29, MDH1, G6PC3, FHL1, EPN2, DNM1L, FAM120B, RAD21, CTDSP2, CAPRIN1, NIPA2, TTC28, MACROH2A2, FOXK2, CORO1C, CRLF3, RCAN3, DNAJC17, RPS6KA3, BRF1, BAIAP2, CHAF1B, SLC25A25, BRMS1, EDC3, RNF213, NDUFA3, APMAP, SEC14L1, STK17A, HELZ2, DCUN1D5, TBL2, PPFIA1, ANK3, PRR11, PSMA3, ZC3HC1, CZIB, RAB3IL1, CCDC50, POLDIP3, BECN1, DDX54, ASCC2, TIMM44, CRLS1, DCAF10, SLC25A22, OSCP1, EPHA3, CEP83, NDUFB1, PPP3CB, CDV3, SAMD4A, RAD54L2, CDK11A, XPO6, TUBGCP2, MRPL34, SLX9, TFPT, CISD1, XPO1, ZNF653, BTBD7, UBE2T, PAPOLA, PEPD, KDELR3, TRIM4, ZGRF1, TOR1AIP1, ARL1, ATG5, CHMP2A, PICALM, CALM2, DLD, MAPKBP1, HDAC9, ACAA2, SIRT3, BORA, CMTM7, NUDT5, TIMM10, RER1, PSMD9, CKAP5, ANXA2, NRG2, LMAN2L, TARBP1, CCDC136, ZMYM4, HMOX2, AXL, ELAC2, GOT2, IDH1, PPA1, LSM4, EVI5L, FHL3, TUBGCP6, SCAMP2, UBE2E1, KCTD2, NET1, SLC35A3, NTAQ1, SZRD1, VPS41, UBE4B, BBS2, MYL12B, TOR1AIP2, FAM81A, G6PD, CD164, NELFCD, ITGB3BP, ACSS2, SORD, CAPZA1, U2AF2, BRSK2, AGFG2, NEMP1, SEC24C, TRAPPC13, DTWD2, SMOX, NDUFB5, WDR1, SUGP1, CHAC2, FARSB, CUL2, NUP107, PLEKHM2, HMGXB3, CNOT9, CELSR1, COMMD8, DOK4, PPFIA4, EXTL1, UBE2J2, PLCD3, MIGA2, UBE4A, TINAGL1, TMEM167A, SMYD5, ZSCAN20, RGS19, TNFRSF19, KDM6B, KIF5B, SMU1, PPP2R3C, RPA1, TOP3B, BCL7B, MCFD2, FRMD5, MRPL35, NDUFB6, URB2, MICOS10, VPS37A, CSNK2A1, P4HB, MTA1, HK2, PRKRA, MCOLN2, GPC1, RGS12, AREL1, CPAP, NBEAL1, AP3B2, OGFOD3, ASF1B, NIPAL3, PNPT1, CEP72, LSAMP, UBQLN1, APPBP2, SLC39A9, DRAM2, GTF3C1, INPP5K, CALU, PTDSS2, CSRP1, FAIM, CADM4, ADAR, SCCPDH, DBR1, MKNK1, MRPS27, MOSPD2, PRELID3B, DECR1, HDLBP, KIF5A, SLC7A5, PTPRA, GTF3C4, CLTC, MANBAL, ZNF592, UHRF2, TM7SF2, SEC13, TOMM70, FXR2, SREBF1, PNISR, ARMC6, NDUFS6, PAGE5, PKD2, ITM2B, SH3RF2, SLC17A9, HNRNPK, CCDC12, PREPL, PDCD11, COMT, PKD1, HSPBAP1, OAT, PI4KB, MMS19, YTHDC1, DERL1, PROS1, STAU1, SOAT1, VCP, ABTB2, IKBKB, CCT4, CNIH4, DCAF15, RRBP1, GRAMD4, ZC3H14, KHK, ROCK1, ALDH18A1, BLTP2, MAP1LC3A, CARS2, M6PR, CTSB, TNFRSF10B, LAMC3, UBE2Q1, AKR7A2, SRSF11, ABCA1, MED15, DCBLD2, EIF3D, EHBP1L1, COL6A2, SNRNP70, MPRIP, ZNF738, CSTPP1, KLC1, HADH, CINP, TUFT1, EIF3F, ADAM11, ADPGK, ARFGAP2, LRRFIP2, MBOAT1, KIF2C, KLHL5, CD99L2, GTPBP2, CDT1, P2RX4, LYPLA1, CSRP2, SLC44A2, MYH14, RAB11A, SPG21, TAF11, THOC7, AKIRIN1, GLB1L2, GPT2, CRKL, ACAT1, SON, PPP4R3A, NAA20, ATP5MC2, QSOX1, CAMKK2, TMEM117, SNX1, RPN1, DUT, PELP1, CLCN7, CPNE3, SNRPG, KCTD9, NCLN, CHLSN, STK10, HADHB, CLTCL1, TVP23C, GPHRA, AP4B1, MAPRE1, MAP4, FBXO41, PITRM1, PRUNE1, SLC38A10, TMEM43, GRSF1, TMEM69, WAPL, DHX36, KPNA1, RAB4A, NUDT1, MCM6, GMPS, PRMT7, CDC45, B9D1, MXRA7, DNAJC7, TSR3, NAT10, KGD4, PXDN, TIA1, RAB7A, SH2B1, SYF2, PEBP1, DLG5, DRC4, SELENOK, ZNF598, RFX1, PTTG1IP, RARS1, RALGPS1, SIPA1L3, CAP1, GLG1, SYMPK, SV2A, TGFBRAP1, RMND5B, VTI1B, METTL3, NMRAL1, BID, CAPN15, MRS2, UCK2, SMARCD3, GRIPAP1, MRPL22, DHX40, GPSM2, HPRT1, TRPC4AP, GSPT1, DSN1, IMMT, CC2D1B, RHBDF2, PRDX6, PIP5K1A, MSN, HSF1, VSIG10, HSP90AA1, TBC1D9, DARS1, NENF, PTP4A2, TUFM, GTF2B, C1orf159, TGFBR1, TRAFD1, CPSF1, ST3GAL4, IMPA2, POLR2K, QRICH2, GANAB, TRIM3, SERINC3, NCAPD3, RECQL4, ACTR3, USP34, MAEA, RHNO1, GCN1, MON1A, SUPT20H, MTG1, THOC2, MET, CTPS1, NCAPG, NISCH, ATG4B, TRAM2, MTMR6, SNX11, ABCE1, SGPL1, NFKBIE, AURKB, QTGAL, ALDH9A1, RNF10, FAF2, CBX1, VPS35, FBLN5, GNB5, P3H1, PLGRKT, FGFRL1, ARF3, RAD51C, DUS3L, CEP164, MLLT1, PGAP2, FSAF1, TXLNA, EIF4ENIF1, COLEC12, GTF2A2, NRDC, SMC1A, CHID1, LBR, FXYD3, FARP2, MYOF, SNX8, ACO1, LINS1, FBXO38, SPPL2A, SLC6A8, YY1, SAFB, COQ7, TXN, CERS5, GTF3C5, CD9, MAP2K1, CARS1, PDXK, LIG1, NLRX1, LRP5, LTBP2, ECI1, FZR1, GABARAPL1, AGA, RANBP3, ZCWPW1, SH3GLB2, CNOT11, ARRB2, MFGE8, SEMA7A, TBC1D16, MORN1, ZNF428, MBD2, AP1S3, SSR3, KYAT1, TBCCD1, RPLP1, MYO9B, GGT7, ANKRD40, KXD1, DDX1, PIGU, PHTF2, SLC1A5, SGSM2, POLL, ZNF708, ZC3H15, ABCB7, ARAP3, TAGLN2, PRDM10, ACOX3, SCD, BLTP3B, NDUFV1, CTNNB1, ABRAXAS2, PEA15, PCDH11Y, HSPG2, RTN3, ZFYVE27, METAP1D, DENND5A, RNPEP, AP2A2, LAMA5, SRPX, PALD1, PEX2, JAG1, GOLGA1, SPTLC2, PDPK1, CAT, GBF1, HINT1, NID1, UTP15, SUPV3L1, C3orf38, ATP5PD, PPIP5K2, TPR, ANKS1A, GNB1, RB1, SLC27A1, DNAJA3, LRPPRC, RPL21, SMARCB1, ADAMTS7, BAG3, CCDC174, PRDX1, PTBP2, EFEMP1, NSUN2, ZXDC, SAP30BP, PLXND1, KYNU, LIMK1, UBE2O, CLIP3, PTPRF, FGFR1, ASPSCR1, IMPDH1, MRPL48, RCC2, TRIM8, FLNB, IFT122, ARF4, SGTA, LMF1, RPL22, CLCN3, LAT2, KDM1A, OSBPL9, NRXN1, PMPCB, TICRR, TMBIM4, WSB2, ALAD, KHDRBS1, MAP3K12, POLR3K, NHSL3, ATIC, TNIP2, DLST, TXN2, TARS1, ACTN1, BPNT2, HNRNPM, PSIP1, TCP1, ZC3H7A, HIP1R, RELL1, AP2M1, IP6K1, MDH2, CYB5B, IWS1, SLC23A2, HDAC3, COL18A1, RAB35, ANXA1, GSTZ1, BTF3L4, CDC123, NEMF, METAP2, KRT80, DYNC2I1, ABHD12, SH2B3, SPTBN2, SMO, MFN2, CC2D1A, PPP2CA, PPIL1, BZW2, PSME1, SH3GL1, GAP43, PACS2, NAPA, DNMT3B, POLR2B, CHPT1, LRRC47, APLP2, COPRS, PTPN11, ZNF91, RAB1A, EML2, GBP2, SMURF2, MACROH2A1, POP1, TRPV4, ACTR1B, TSLIG1, MRNIP, CDC50A, DOCK6, ORC3, MATCAP2, BAK1, SLC25A5, WDR62, WDR48, ACO2, CPSF6, STRAP, MAP2K7, TAB1, DOT1L, ME1, MAP3K4, SEC61G, POP4, PRKAA1, NUCKS1, ZDHHC7, MACROD1, GLO1, PPP3CC, CD320, ARL8B, ANXA11, DHODH, SMTN, MAN2B1, PDHA1, TTLL12, MAST4, SIDT2, FASTKD4, PDCD4, PAQR5, KPNA6, COX16, CREBL2, CYTH3, AXIN1, COPG1, NT5DC2, GATAD2A, TRMT13, MINK1, GGACT, PLAT, PIAS3, DHRS7B, LYPLAL1, ZMIZ1, RILPL2, HNRNPR, DYNC2I2, SLC37A3, SDCBP, JARID2, RPAIN, DNAJC11, DLGAP1, TNC, USP36, CCT5, GEMIN5, SUCLG1, GIGYF1, RNF214, UQCC1, PGS1, PRKAG1, ANAPC15, BSCL2, ATRAID, PPP2R5D, UBR1, WRAP73, ZC3H7B, ERICH1, SDC4, ANKS3, STK24, NIPSNAP1, ALAS1, APTX, TNNC2, EIF2A, FAM120C, ARF1, RNF19B, EARS2, SAR1B, TMPO, RAPGEF1, PHTF1, RAMP1, TSPO, CHD1L, SKA3, CSTF3, UBP1, TACC3, IQCE, NDUFS5, VPS39, SLC25A20, KIF1B, WDR45B, DHX37, ATP5PB, RAD54L, HPS1, CLIP2, FANCI, CARD19, SYCE2, CHMP5, LGALS3BP, MICALL1, SRP9, CLK2, SOD1, LETM1, RANGAP1, RPS19, USP32, P4HA1, MOK, CERCAM, FZD6, AIP, NIBAN2, E2F6, FAM162A, HNRNPD, BIN3, DYNLL1, ZNF875, HARS1, MKNK2, IFT22, CCS, SLC5A6, HNRNPH1, AEN, CCM2, UBAP2, ACSF2, TNPO2, PGLS, PBRM1, HNRNPH3, TRAF2, NAA40, CUL3, CDK7, PCNT, HSPA4L, TSLIG3B, PRDX3, RBM17, KIF3C, CYFIP2, NFATC2, CDR2L, ASNS, AQR, ATP6V0D1, KEAP1, ATP6V1E1, SLC15A4, OSMR, ENTR1, GRAMD1A, CMTR1, DPAGT1, DAGLB, GORASP1, GPI, NOC3L, TIMELESS, MIDEAS, CHMP4B, CENPT, FLOT1, NDUFV3, MTHFD1, SMYD3, AJUBA, HDAC5, MARK2, ANKRD27, GTF3C3, NOMO1, LRAT, CCDC88A, BPNT1, PAK4, CUEDC1, EIF3H, EMC7, ZNF672, PON2, CAPZB, USP20, UBN1, IGF2BP1, SNRPC, CYBRD1, TMPRSS5, PPP5C, TRAP1, GTF2H1, CLSTN1, ABCA3, IFFO2, UBR4, CXorf38, TRAF5, CDKN3, PYGB, EPG5, E4F1, P4HA2, NIBAN1, NPRL3, CSMD1, LPCAT1, MCUR1, IDH3G, ACTR2, ATAD3B, KLHDC4, WDR20, EIF3M, MUTYH, PLCG1, SLC12A4, ACAP3, KLHL42, PLS3, BAG4, PARP1, VCL, ATP2B4, PPP2CB, YJU2B, RBM18, NPLOC4, PAFAH1B1, PSMC2, MAP7D1, EMC2, GPR107, ATG13, PITPNM2, CMTM4, AGO2, AGAP3, NARF, SLC71A1, MRPL58, CSNK2A2, MTIF2, AHCYL1, TOM1L2, FKBP9, UQCRC2, PPP1R12C, HDIP1, PREX1, ZBTB38, B4GALT7, CTNNAL1, NDUFAF4, PPP2R1A, PLOD2, GPAT4, SPARC, TP53BP1, IFT172, CNTROB, NUDC, TFIP11, ZBTB7B, MVP, RAPGEF4, BIRC3, GPN3, ADIPOR1, SLC67A2, GYPC, PLOD1, PKM, PHKA2, NRGN, NUP93, PLD3, MCM3AP, CD109, RHPN1, PXN, MROH1, TVP23B, TUBE1, ATP13A1, COQ3, NFU1, SPAG4, ARMC1, ULK1, CSK, WDR82, POLR3H, XRN2, COL9A2, GRK2, TRIM9, CMPK1, FLII, SF3A2, SLC16A1, WIZ, ANKFY1, CCDC150, TRAPPC3, TMEM70, PLSCR4, TRIP12, IKZF5, DAP3, PPP1R16A, MAU2, PKIG, SMYD2, SYAP1, ANAPC13, FHOD1, CISD2, GBA1, YBEY, TMEM9B, PDLIM1, CIMIP2C, RAB8A, HAPLN1, TTL, GAPVD1, NDUFV2, YARS1, IGHMBP2, MSRB3, SLC39A3, POR, EIF4E, ADGRA3, MYRF, XPO4, SF3A1, DYNLRB1, PTK7, PRKAA2, MAP3K2, TKT, EIF2B5, TRABD, COMMD3, LDHA, NDUFAB1, LPCAT4, CIAPIN1, CALB2, HHEX, DSTN, CCT6A, CALCOCO2, MAPRE3, VPS51, GTF3C2, MGST3, DGKA, NCAPD2, DHX35, RNF4, GBA2, PSKH1, MAPK9, GTPBP4, EWSR1, RPL26L1, ZNF205, GFM2, CLASRP, NUP35, PLBD2, MYH10, PABPC4, ITM2C, TTC38, MMP15, TBCD, RPL19, CLINT1, POLR3E, COBLL1, DCTN2, SPA17, NOP14, FOXN3, PIF1, UBAC1, SFXN5, SGF29, HIP1, PPIG, VAMP5, GNA11, ITGA5, ALDH7A1, SERPINE2, PAPOLG, UBXN6, AP1M1, KMT5B, ZNF337, MKRN1, FAM168A, DNMBP, PRADC1, GHITM, PIAS4, DDX11, KATNIP, PUM3, UBE2K, ADISSP, KIF22, GUK1, DPF1, LZIC, PCID2, FAM32A, MAGEA4, BRPF1, UTP4, PHF11, CPA4, PUF60, BCAS3, SNRPB, PFKP, PGK1, SSU72, DYNC2LI1, SUMO1, WIPI2, YWHAH, DDX49, UBA1, CYREN, KDELR2, CSDE1, GLDC, PER2, STK38, UFSP2, KPNB1, KDM5C, SLC25A32, ADCY3, TIMM9, HEATR1, CDC25B, INTS1, NANS, FGFR1OP2, TDRKH, CLTB, MRPL30, ATP5MK, RECQL, ALDH1L2, NCOA3, IP6K2, RXRG, DGUOK, PTOV1, EIF4G1, FAM177A1, ZFAND3, SMAD5, RPH3AL, SF3B6, SLC25A24, STT3A, DNAJA2, PHF7, RCN2, SNTA1, ACOX1, NSD2, INSR, TIMCC, DNM1, ACTL6A, RAF1, ECSIT, NR1H2, PFKFB4, NDUFA5, RELT, TRAK1, SMG1, NQO2, STARD3, LMNB2, CBX3, NCBP2, FANCC, COPS7A, MRPS25, ANKRD13A, KCNJ6, ITPA, AGPAT3, CEP57L1, PAK2, ACCS, L3MBTL2, LIG3, LMNA, RO60, TOMM20, EIF4A3, IDH2, PCMT1, CETN3, TP53INP1, SLC25A33, RELB, TBC1D2, IQGAP1, DHX9, NFATC2IP, MAPKAPK5, MAN2C1, RRP15, FKBP10, FANCD2, INPP5E, CRAT, TAMALIN, PDK1, ATG3, MLIP, RRM2B, CCNDBP1, PDIA4, OSBPL5, PRPF8, CBL, SH3BP2, ATRIP, CD58, ECPAS, GNE, EIPR1, ITPR3, RHOC, ARHGAP4, ACAD9, CCDC34, SUV39H2, GLT8D2, MRPL24, PPP2R5C, ZNF385B, FADS2, PANK2, SPICE1, EEF1AKMT1, EP400, PIH1D1, PTGES, USP11, RAI14, METTL2A, NMU, SEC11A, CD99, OS9, MOCS1, CGGBP1, BRAT1, CNOT6, TMED5, ATXN7L1, GART, AIFM1, NFKB1, KCTD20, UBR5, NARS1, PRRC2B, CHERP, RRP1B, AP1S1, GNPAT, NUTF2, YWHAB, ZHX3, CCDC112, LTBP3, EIF2AK1, MSLN, PBX4, SPAG7, GLE1, TMEM53, NACC1, QPCT, GK5, ATP6V1C1, PRKCSH, AGPAT5, SLC2A1, DPYSL3, CEMIP, CSNK1D, EZR, ACP1, ZC2HC1A, ZFAND6, ASF1A, RAB3GAP1, ZDHHC3, TMEM109, IMPDH2, GSR, TRAF7, FOXP2, RAD23B, PRKACA, SUPT16H, LRRC37B, ZC3H18, YIPF6, FAABTP, BCAT2, TAF12, IDUA, ABCF2, ZDHHC16, KIAA0319L, SMARCA4, ETF1, NCOA5, MTDH, YEATS2, CYB5A, ARFGEF1, E2F7, AOX1, CHCHD6, MYH9, RAC1, SWAP70, TESK2, DPYSL5, EPS15L1, TBPL1, CRTAP, NT5C3A, ANXA7, RWDD2B, USP21, ARFGAP1, CCT7, LPIN2, XPNPEP1, DDB2, FAM117A, AKT2, OAZ2, PUS3, TLN1, EDC4, SIN3B, GPS2, CGREF1, GNA12, LAMA4, GYS1, TBC1D10B, PIEZO1, LINGO2, CCDC78, ARPC3, MTERF2, VPS26B, NUP58, LRRC42, ARPP19, FLT3LG, SETMAR, ABCB6, FIBP, CRYL1, PARP9, PTK2B, GOLM1, HNRNPC, EXD2, CDC23, NR2C1, BMP7, UBE2N, CNOT1, PEMT, OSTF1, SLC45A3, ADGRE5, KARS1, ELOC, BLTP3A, NKAP, CUL1, CCT2, TNK2, LGMN, CLPTM1, COPB1, FUBP3, CIT, NLRP1, CHTOP, EFTUD2, ACBD3, HEXB, ABLIM3, DHX29, NDUFS8, SELENOF, RNASEH2A, SLC11A2, HSD17B10, SH3TC2, SULF1, PGAP6, GLT8D1, SENP6, USP14, MIER2, TM4SF19, BCHE, MZT2A, HCCS, TTLL4, VASP, EPHX1, PPP1R37, GTF3A, MAPKAPK2, RCC1, COMMD7, GRPEL1, PAIP2, SP100, VPS33B, SELENON, KATNB1, FYRD1, ASXL1, CHD8, ADCK5, SLC25A17, HERC1, TMEM63B, LZTR1, HSPA4, NSMCE1, VRK3, TECR, NUDT15, HERC2, POLDIP2, USP5, MAP2K3, NUP54, STK11IP, CRY1, DPF2, ADAM10, KDM4B, ACLY, WHRN, NIPSNAP3B, ELMO2, PSME2, TALDO1, BFAR, PAAF1, SF3B1, ADAM23, EML4, OCRL, RRP9, SYT11, ELAVL1, ACTN4, RBM10, TAF6, CTC1, KAT14, ADGRF1, CUL9, LRP3, LRP1, BOD1L1, AAGAB, DAGLA, MAPK8IP3, CLNS1A, ITGB1BP1, LANCL2, EIF3E, COX4I1, EIF3L, POLR1B, BFSP1, SURF4, HNRNPF, RABEPK, MBTPS1, PEX14, IFNLR1, HDAC1, DIAPH1, DTX2, PSME4, ODF2, AFMID, CEP41, EPHX4, IMMP1L, TAF6L, CLEC16A, NTAN1, UQCRC1, COX6C, SUN1, REX1BD, ADI1, NDUFS7, IGFBP3, SENP7, SEC24A, TNFAIP1, SERPINH1, CRTC1, R3HDM2, PUM2, RPL34, MMP14, GBP1, COPS3, DHRS3, ALG8, SPAG5, NUP98, PTPRS, FBXO3, GLA, ARID3B, ACVR1B, RETSAT, INTS3, TIAL1, DPH1, POLB, HIPK1, LDLRAP1, THRA, ENOPH1, TRMT44, CS, BMS1, PDIA3, AARS1, RALY, VAC14, POFUT1, ABCD4, IFI6, PDCD6IP, EPRS1, SYNJ2, RNF121, STARD7, VPS36, TBC1D20, MTURN, PPP1R2, PPP6R1, NMI, CAMTA2, HTRA1, SLCO4A1, DDX23, SKI, MTSS1, FBXL18, MPDU1, SARAF, ATP1A1, ERMARD, RPIA, CPE, SET, DCTN6, WDR12, MYBL2, NCAPH2, THYN1, ALDH4A1, HUWE1, UNC5B, STRN, ASAP3, CD81, MTHFD2, RBM5, NUP205, RTF1, SENP2, STRN4, MGRN1, RIOK2, TM7SF3, KCNG1, ENG, GAA, BAZ2A, EXOC3, GLOD4, ADGRL1, MRC2, KDM5B, SRP54, PSMD3, WDR33, AKR1A1, JAM3, RNF123, FREM2, COQ6, NCKAP1, CYP27A1, RHPN2, POLR1A, PFKFB3, FKBP1A, CCDC51, TMED10, ZNF684, CAD, NUP153, ESYT2, HDGF, LSM6, EIF3B, CABLES2, AVEN, SUPT6H, AZIN1, CBLL1, NUMA1, OGDH, PAICS, ENOSF1, RNF145, DIP2A, GNAI2, NFYB, SMS, ATP11A, ANKRD10, ESYT1, FRMD4A, SLBP, MTA3, NUS1, FANCL, KIDINS220, OIP5, CDC37, WASF1, APBA2, NUP210, AGO1, PLEKHG5, UFD1, SLC6A15, SGCB, CTTNBP2NL, RYK, RPL6, ATP9A, FMNL3, PPP6C, GGA2, ALG1, EIF4H, TCOF1, DCTN3, NBEAL2, NCBP1, RAP1B, SSBP4, PRR12, DRG2, SPTY2D1, ZNF721, FASN, MYNN, SMAD4, HGSNAT, DNM2, CCT8, GSN, PDLIM4, ALKBH1, TJAP1, SH3PXD2A, FUNDC1, VCPIP1, KBTBD4, NUP155, ZMYND8, SASH1, CTNNBIP1, EMC8, NQO1, SART3, EIF1AX, DNAJB12, INO80, VANGL1, USP8, PPP1R12B, ISG20, SDHC, KMT5A, SLC25A15, NAA35, DDX39A, MYDGF, SPAST, LASP1, RPA2
